Gene lists read by software from the paper's tables and supplementary files (Rummagene). Names were converted to human gene symbols, whatever the organism studied; row order is not kept.

Genes (175): ST6GALNAC5, FLT4, ST3GAL1, ST6GALNAC2, FUT5, FUT3, FLT1, GALNT1, B4GALT2, POFUT2, FGF23, PIGA, ICAM1, KDELR1, MMP2, SELE, TSC1, GALNT11, MMP9, C1GALT1, COPA, VIM, GPAA1, GPC3, GPC1, SDC1, GLG1, MTOR, ST3GAL6, MGAT3, NEU1, HPSE, PDGFA, KDR, IHH, SIGLEC6, EGF, MGAT4A, KDELR3, NAGPA, SIGLEC15, SIGLEC9, GNPTAB, FUT6, NEU3, MUC1, ST8SIA4, SELL, EDEM1, FUT9, KDELR2, SULF1, GALNT3, GALNT6, CDH2, POMT1, TSC2, SRC, FUT2, IGFBP3, GALNT14, HMMR, NRP1, LGALS1, MGAT1, BSG, EPHB1, CD24, RPS6, MAN1A1, GOLPH3, ST6GAL1, FUT4, MGAT4C, VEGFA, SIGLEC8, B4GALT5, FUT8, B4GALT6, MGAT4B, GOLM1, EDEM3, ERBB3, MUC2, EXT1, MYC, B3GNT3, MAN2B1, GANAB, MMP14, POFUT1, TNF, SELPLG, OGA, GCNT3, ST3GAL2, ST8SIA2, GALNT2, GALNT8, FES, UGGT2, B4GALT1, SDC4, B3GNT2, HPX, FGF18, GCNT1, ST8SIA3, ST3GAL5, FUT7, MAN2A1, OGT, B4GALT4, NDST1, MUC4, EGFR, FUT1, AKT1, HRAS, PDK1, HEXB, B3GALT2, ERBB2, KIT, SELP, HBEGF, GALNT12, AGA, B3GNT4, IGF1R, TNFRSF25, FGF2, NEU2, PODXL, TGFB1, MAN1C1, MAN1B1, TIMP1, SIGLEC5, CDH1, VHL, POMT2, CXCL8, UGGT1, GLB1, FUCA1, CD44, GCNT4, TP53, B4GALT3, MGAT5, MOGS, B3GALT1, FLT3, MAN2A2, GALNT10, HEXA, EDEM2, MAN1A2, LGALS3, MGAT2, PIK3CA, GALNT7, GCNT2, MUC16, HGF, SIGLEC1, EIF4E, PTEN, PDGFB, C1GALT1C1, EXT2, AKT2, SIGLEC7, HIF1A
Column: Table1.XLSX-Glycosylation-related_genes-Gene_Symbol
Caption: Click here for additional data file

Genes (616): SEC14L4, SCN2B, PRAME, MMP20, SCRG1, PLA2G4A, CHRDL2, CLDN6, MKRN3, VXN, CCL18, LCN2, FGB, NRTN, FERMT1, C4orf51, FAM9C, GABRQ, NPFFR1, S100B, CDH19, RPRM, VGF, B3GNT5, MYEOV, AMTN, MAP7D2, SLC2A14, NPBWR1, C1QL4, SEPTIN3, A2ML1, TDRD12, CHI3L1, TMEM26, KCNE5, MYBL2, SOSTDC1, GABBR2, ULBP1, TAGLN3, SLC9C2, TMPRSS5, SLC6A15, SYT1, GLRA2, OTOG, FABP7, LHX2, PROM1, DLK1, ACE2, FADS6, CELF4, TMCC2, KLHDC7B, CCNA1, PKP1, AQP5, SBSN, ANKRD34B, KRT9, NAT1, CPB1, GDF5, EMILIN3, PCARE, CLDN10, RLBP1, KRT77, FAM131C, DLL3, SLC6A2, ULBP3, AWAT2, KIF12, MATN4, CBX2, MS4A8, SH3GL3, SCN1A, GJB6, BBOX1, MIA, PHF24, PI3, CST9L, ORM1, SCUBE2, SRSF12, EPHA7, MCCD1, RHCG, MARCO, FSD1, TRIML2, ADAM29, SOWAHA, ADGRG2, CBS, MOG, G6PC2, TAT, CENPA, SUN3, FGG, DEFB1, MALRD1, PCSK1N, UCHL1, ANKLE1, F7, CAPN6, TMEM74, SHROOM1, BCL2A1, NKX2-5, COL26A1, TLX1, CHRNA5, ADGRD2, SPAG6, CATSPERQ, SLC38A3, RGS20, PGPEP1L, SLC15A1, ART3, DEGS2, NR2E1, TMEFF1, VSTM5, MOGAT1, ECEL1, SLC22A16, ODAM, GLRA3, MUC16, SPPL2C, NCCRP1, COL19A1, FAM3D, LRP8, ARL14, SULT1E1, SLC30A10, FDCSP, HRCT1, FNDC7, TMEM178B, GHRHR, PLET1, RSPO2, POU3F2, HOXD13, C6orf15, GSDMC, KRT4, LAMP3, IGF2BP2, CHI3L2, QRFPR, ESYT3, FCAMR, SERPINB7, C1QL2, CNTN5, SPATA4, ANKRD1, WIF1, AKR1B15, FOXL2, BNC1, UNC80, ELF5, CRISP2, HTR6, TRIM71, RD3, PADI3, TFF1, CYP2F1, IFNL1, PNMA3, IRX6, TTYH1, IL17C, SPMAP2L, TTLL2, SOX11, KLK8, FOXI3, EXTL1, CHRM3, GJB3, RAET1L, TF, KCNK5, OTX1, CAMKV, ROPN1B, CXCL10, GNG4, GALNT13, C4orf54, TRIM72, SERPINA11, POU4F1, CYP4F8, ZBTB8B, SIX3, NTSR2, FGFBP1, UGT2B4, ANXA8L1, SLC26A9, XDH, PGBD5, GFRA3, GSTA1, KCNC2, POLR2F, KLK7, KCNG1, SYT9, TEX15, GABRG3, FOLR1, LEMD1, TMC3, KRT79, S100A7A, CCL20, CYP27C1, DMRT1, POTEI, CMTM5, ARSF, PCDH11X, BPI, DSC3, CLSTN2, COL22A1, CNNM1, CALB2, ARL4AP5, NPY1R, HMGCS2, GSTA2, SHC4, KBTBD12, PTPRZ1, S100A8, LOXL4, KIR2DL4, CYP4A11, RFX4, SPHKAP, TUBA3E, STAC2, GHRH, CLDN16, IL22RA2, PLA2G4E, DEFB132, DNER, MAPK4, NDRG1, SLC6A4, ROPN1, CXCL5, LGR5, STC2, NCMAP, ELOVL2, ZFP42, SERPINA6, MELTF, ULBP2, BARX1, GABRP, C1orf105, CASP14, POU5F1, OLFM4, LRP1B, RBM46, ATP2B3, EN1, SRARP, ACSL6, KCNQ4, GAL, DLX6, SGCG, OLIG1, CDCA7, CBLN2, IVL, ANKRD30A, TMEM151A, PDIA2, RAB6C, CCDC196, CHODL, GPR156, MMP7, DMRTA2, CST5, AGTR1, CDC20B, TFCP2L1, LHFPL7, WNT6, HMSD, GPR158, SCGB3A2, ALX3, CRABP1, L1CAM, DCX, TRIM15, CPA4, ZNF695, NTSR1, HRH3, DLX5, SCEL, MEIG1, LBP, SPINK5, LMO1, SLCO5A1, NXNL2, TRPM8, CA6, POU6F2, VSTM2A, SLC7A5, PTX3, IL1R2, FAM81B, ERICH5, CDK5R2, MSLN, KRT6A, KCNH1, PTCHD1, INSL6, CENPW, ACOD1, HAPLN3, STPG4, GABRE, ATP2B2, AFP, KLK6, SLC14A2, ANTXRL, PRSS12, RARRES1, KRT85, OGDHL, CCNE1, ZNF280B, UCP1, UPK1B, PSAT1, KRT20, DKK1, SNTN, CSAG1, KRT6C, PGLYRP4, LGALS9B, GABRA5, PNLDC1, ACAN, PPP1R14C, SLC6A14, ZIC4, KRT75, ARPP21, SNORC, FBN3, OXGR1, IGF2BP3, ACP7, NANOGP8, TMEM171, PLCH1, CCDC175, ISL2, NOL4, BLACAT1, ANKRD45, SCGB2A1, TMEM213, KCNB2, TBR1, RHEX, KRT222, S100G, S100A9, FOXC1, TRPV3, ROS1, ANKRD30BL, POTEJ, SLC39A12, CACNA1B, KCNQ2, PSORS1C2, GPR12, SOX8, DDC, KCNS1, FSTL5, COL2A1, MAPT, CTSV, KLHL34, CST9, TNIP3, IL12RB2, GABRA3, IGFALS, ACTL8, DACH1, TBX4, LY6D, SCN7A, S100A2, ALX1, SLC1A6, PRSS3, GRIA2, PEBP4, IL36G, NPY2R, ADGB, STK33, TMSB15A, STEAP1B, KRT16, RNF222, CYP2C18, SOX6, MGAM2, OCA2, SCGB1D2, MDGA2, INA, ETV3L, ERBB4, LPO, PRSS33, ATP6V1C2, MT1H, FOXG1, CCKBR, TPSG1, HRK, VGLL1, CST4, PDZK1, ANXA8, HTR3A, EN2, PCP4, UGT8, COL11A2, NEK10, CCL7, ZIC1, PDZRN4, TPRG1, ELOA2, CDHR4, KLHDC7A, C10orf90, BMPR1B, MMP12, SLPI, SLC6A17, GJB7, CD177, PGR, TAFA4, NLRP5, KIF1A, EDAR, PRR18, PGLYRP2, ABAT, SERPINB5, CRYBA2, SPIB, ALKAL2, TMPRSS12, PHGDH, RSPO4, AGR3, SLCO1A2, FTCD, IGSF23, NCAN, PADI2, SLURP1, LDHB, NIPAL4, CLEC2L, FGF10, PVALB, CRLF1, ZP2, CLIC6, ZNF560, CXCL1, ATP12A, FOXL2NB, USH1C, GDF9, SERPINB2, CNGB1, CXCL6, KRT6B, ARL9, SUSD3, TMEM72, ACTG2, PPARGC1A, C12orf56, KRT83, DSG3, CALCB, ARHGAP40, RCOR2, PHGR1, NLRP7, TFF3, CWH43, CA10, KIRREL2, WNK4, CHST4, DCHS2, PRKAG3, RASGEF1C, DDN, ATOH7, TUNAR, SYNPO2L, LCT, EPHX3, ALB, GP2, LRRN4, TUBB4A, CAPN8, NT5DC4, KLK5, SMPX, OOEP, GFY, POPDC3, CDKN2A, IDO1, CRYAB, DSG1, COL9A1, HPDL, ITPRID1, RNF182, DUSP9, H2AC12, APOBEC3B, FZD9, PTPRT, ABCA13, COL9A3, GLYATL2, NKX1-2, IL36RN, SLC6A11, COCH, OLAH, OGN, RGR, SLC28A1, DCDC1, SLC22A31, KRT3, TGM5, STAC, TAC1, BCL11A, CAGE1, TMEM215, ORM2, RDH10, HORMAD1, KRT81, MCM10, OPRK1, SMOC1, DPYSL5, CA9, SMC1B, ZIC5, TAFA3, UGT2B7, SFRP1, CRHR1, SACK1A, PCDH8
Column: Table1.XLSX-diff_exp_genes-Group1vs2
Caption: Click here for additional data file

Genes (896): NT5DC4, RHCG, CLCN4, ANXA8L1, UTS2, MAPT, GBP1, KBTBD12, SLC7A4, FOLR1, TMEM213, TPPP2, GZMB, SLC39A12, PSORS1C2, SPATA46, IGF2BP2, KRT17, KIF12, CHST4, CLDN10, CD7, SMOC1, NOL4, CTSV, TNIP3, MUCL1, KRT16, CYP2F1, FCRL5, CD1B, SLC1A2, GTSF1, ADAMTS15, SLC6A14, GTSF1L, PCDH19, GJB6, MARCO, EPHB1, CYP4A11, SYNPO2L, CNGB1, CD3D, GSDMC, MGAM2, GRIN2B, HRCT1, POU4F1, LGR5, RAB7B, CHGB, RBM46, NHLH2, ANTXRL, SPAAR, ITPRID1, GPR55, NELL1, SLC9C1, LEMD1, ROBO2, HSD17B2, LGALS7B, DCPH1, BAIAP2L2, SLC22A16, KCNG1, CDHR3, PPP1R1B, CYP2A7, CNTNAP3, CXCL5, TMEM150C, PRAC2, CCL17, MLIP, BEND4, C1QL4, VWC2, ASCL1, C4orf51, DMRTA2, CCL13, FCRL2, IGSF1, KRT5, LY6D, CRABP1, SLC30A3, CLDN16, BANK1, NCAN, PADI2, KCNK5, TNNI2, ORM1, S100G, RASAL1, KRT83, NR2E1, GABRA5, MOG, ASB15, FCER2, B3GNT7, TMEFF1, CAPN6, ATP4A, NDP, IFNG, CXCL11, CHODL, KRT85, SLC5A7, BMAL2, HEPACAM2, MMP12, ANKRD30B, RNF222, IL31RA, KLHDC7A, CLDN6, SLC4A11, CXCL10, RPRM, OXGR1, FAM107A, SPSB4, SCRG1, RGS22, STK32B, FOXL2NB, QRFPR, PCOLCE2, SLC2A12, ZIC1, ATP1A2, SULT1E1, TMEM200C, IVL, TMEM74, AFP, MAEL, ARSF, PCDH8, KRT6B, ULBP3, IGLL5, OLAH, PNOC, INSM1, KRT23, PCSK9, SIM1, BNC1, CSTL1, FRMPD4, SYT13, SLC25A48, KCNH1, CXCL3, MFGE8, KCNE5, FOLR3, SERPINB7, CGA, SORCS1, ALX1, NTS, PTCHD1, CNR2, RUNX3, NBPF6, IGSF23, PLIN5, CHST2, KRT4, STX19, NRIP3, SOX8, GPRIN2, OTOG, CRHR1, KRT79, CSAG1, BBOX1, TRPM6, ATRNL1, AKR7A3, SLC6A2, OLFM4, PGR, PAX5, GABRP, NKG7, CHST6, CCL20, FAM135B, KLHDC7B, NKAIN1, MOGAT1, SMPX, TMIGD2, C4orf54, CALCB, BEX1, IL4I1, GP2, TMPRSS5, POTEI, TTC24, DDN, IL2RA, NTSR1, HS3ST4, CD79A, VSTM2A, GFRA3, PRMT8, SPHKAP, CCNE1, BCL11A, EGFL6, SYCP1, ANKRD30A, FADS6, OCA2, PHF24, PTPRN2, TTYH1, SAA2-SAA4, MS4A8, SIGLEC12, PTH2R, INSYN2A, OOEP, FPR2, XIRP1, ALX3, SYT9, PGBD5, ACAN, EMILIN3, UGT2B7, AGR2, EPHB6, ACP7, KIF19, ANKRD1, ALKAL2, SHC4, WNT6, VSNL1, BRDT, KLHL34, PHGR1, ZFP42, AICDA, LAIR2, TGM1, SLC28A1, STAC2, SLURP1, CALB2, FOXG1, KRT81, SLC30A8, TMEM158, UPK1B, TGM5, AIM2, SLCO1A2, DLK1, AZU1, ROPN1B, LHX8, CST9, EDAR, XKR7, B3GNT3, NRTN, PDZK1IP1, FOXL2, CHRM3, BARX1, KRT37, FCRLB, GH1, SLC16A10, SEC14L4, FUT7, TMC3, KCND3, S100A7A, TCL1A, ERICH3, CACNG6, ARHGAP36, KLK6, KLK10, GUCA1A, GBP5, SPATA4, HTR3A, PHGDH, KRT14, RAET1L, TNFRSF13C, IL1R2, ARL9, NIPAL4, PLA2G2D, SPAG6, GLIPR2, HOXA11, IDO1, FABP5, B3GNT5, AGTR1, TCEAL2, RFX6, CDK5R2, ANK1, DNAJC12, MPZ, ZFP57, CCL24, ORM2, PSAT1, MYOG, DLX6, PLA2G4E, NLRP5, SPMAP2L, GLYATL2, CASP14, FCRL4, RLBP1, CHGA, RETREG1, NPM2, DMRT1, HOXD13, RIMS4, ART3, COL9A3, CCL19, TCP11, GBX2, GPR87, PSMA8, LINGO2, CSRP2, LRTM2, GDF5, ISL2, SLPI, ACE2, C1QL2, MCCD1, ICAM5, FOXC2, SH3GL3, MYPN, DCDC1, CLSTN2, SEZ6, PTGS2, CFAP61, PROM1, SUN3, FMO3, MIA, ASIC2, UNC13A, KANK4, PPP1R14C, DEFB1, ABCA13, CXCL1, TRPV6, UGT8, IDO2, WNT10A, FBN3, GAL, CSF2, STC2, PGLYRP4, SLC4A10, SOD3, KRT6A, GATA3, FCAMR, DIPK1C, RASD2, SAA4, FTCD, PRTN3, S100A2, FCRLA, FGFBP2, SOSTDC1, MRPS30, SYT1, PLA2G4A, LOC102724971, SIX3, TRPM8, CMTM5, SRSF12, AKR1B15, ADGRF1, SLITRK6, ATP6V1C2, DUSP9, NXNL2, SLC15A1, CST9L, KRTAP2-3, MMP20, ELF5, FGF10, SOX6, ARL14, LYPD6, MT1H, OR2I1, SLC27A2, GRPR, UBD, TNNT2, ATP13A5, FAM9C, S100A8, GABRE, UGT2B4, CELF3, TMEM82, ULBP1, FSCN1, GCNT3, TMEM132E, GHRHR, LEFTY2, SERPINB10, TAGLN3, FCRL1, UBASH3B, CDKN2A, CHRDL2, HKDC1, CYP2A6, CDHR1, PHF21B, UGT2B15, MSLN, CCL7, PPBP, KIR2DL4, PRSS12, CPA2, TMEM71, LRP1B, DSG1, SLC6A15, CPLX2, CCNA1, MINDY4B, CEACAM5, NSG2, FRMPD2, UCHL1, CAPN8, ADTRP, VSTM5, UMOD, CLVS2, FSD1, CLEC4C, SLC7A2, MATN4, HOXD11, MAL, FSIP1, APOBEC3A, ACOD1, KCNH6, CEACAM16, TNFRSF13B, COL26A1, S1PR4, INA, G6PC2, NXPH1, KRT86, DMBT1, STPG4, CR1L, SPPL2C, CD38, NOTUM, PRR18, MELTF, POU5F1, CD1A, SERPINA11, CACNA2D2, ANXA8, WIF1, TPSG1, DPF3, GFRA1, TMPRSS12, CST5, TRPA1, HMSD, TRH, RFX4, KIR3DL1, LAMP3, DAZL, EPS8L3, VTN, CENPW, TNFRSF17, FOXQ1, THSD4, TRIML2, KLK8, SNAP25, PTX3, CRLF1, PEBP4, TAFA3, SERPINB2, S100A1, HORMAD1, CCDC196, PRSS3, SIRPG, VSX2, TLCD3B, ZBED2, SLC34A2, CDH3, LGI1, NKX1-2, ERN2, SYT8, KRT75, IL36RN, GRIA2, BLK, KCNC1, EGFR, LHFPL7, VPREB3, MUC2, IL34, PEX5L, MYT1, PNLDC1, LORICRIN, POTEJ, RSPO2, RP1, SOX11, CYP27C1, FCRL3, SLC6A4, PRSS33, CRYAB, CCKBR, VNN1, CYP2B6, MUC16, NR2E3, WNK4, KRT77, S100A7, CCDC175, ETV3L, SERPINA6, NCMAP, NLRP7, PKP1, COL9A1, SCUBE2, DKK1, CHI3L1, TMEM26, TUBA3E, LONRF2, PCARE, GRIA1, CR2, CD19, SLIT1, ARHGEF4, PLEKHD1, CA6, SLC30A10, NPY1R, TEX15, A2ML1, POLR2F, HRK, GABRG3, LIN7A, EPHX3, WNT7A, ECEL1, SVOP, STH, NOVA1, STAC, KRT9, ZP2, RGR, TAFA4, FOXC1, SNORC, SLC16A6, ELOVL2, ANKRD30BL, MMP1, TMEM171, NBPF4, PTPRT, LCT, HLA-DOB, TRIM15, PAX1, COL22A1, GPR156, CAMKV, FDCSP, TMCC2, HAPLN3, TMEM145, NEK10, HEPHL1, FAM171A1, ADCY1, COL11A2, VXN, FAM3D, S100A9, RAB6C, BPI, NKX2-5, CDCA7, SCEL, SMCO3, ALB, ZNF560, FUT3, DUOXA1, LTA, GJB4, CHRNB2, SEZ6L, CLEC4E, ZDHHC22, REPS2, ODAM, CSMD3, MAG, C6orf15, KRT72, KCNE4, IGDCC3, POMC, WFDC13, GSTP1, CHRNA9, MS4A1, CST4, FOXB1, GRM4, CPB1, MAPK4, SYCE1L, FABP7, BCL2A1, IRX1, FGFBP1, NANOGP8, SRARP, FAM234B, GSTA1, FIMP1, RARRES1, CRIPTO, IRX6, TAT, SCGN, LRP2, TMSB15A, PCP4L1, RDH10, POTEH, BCL2L14, ZAP70, C11orf91, DEFB132, COL19A1, PTGFR, ABCC8, SPINK4, PYY, IL32, SLC26A9, SYP, KCNB2, LPO, PRKAG3, NWD1, CHI3L2, IL12RB2, IGF2BP3, CTLA4, RBM24, SBSN, ACTL8, NIBAN3, SLC22A31, PGPEP1L, S100B, CLCA2, MPPED1, RASGEF1C, KCNQ4, KRTDAP, S100A3, AGR3, DLX5, FYB2, KCNC2, RET, GHRH, LTB, TFF1, SLC39A6, CA12, KCNJ3, AMER3, GJB5, PXDNL, GLRA3, CALML5, RUFY4, IGLL1, CLEC6A, MMP7, GJB3, PVALB, GNLY, NDST4, TRIM29, LMO1, HPDL, KLK5, NAT1, UCP1, RHEX, CCL18, OXER1, PROK2, PDZK1, DCHS2, FERMT1, ROPN1, C4BPA, TBC1D9, LOXL4, MALRD1, CDH7, TRABD2A, LBP, PADI3, KRT3, LIPK, SSTR3, SAA1, EN1, ERBB4, CLEC4D, DSC3, IL22RA2, BMPR1B, IRF4, CA9, FZD9, GPR26, HUS1B, ROS1, TF, KLK7, MDGA2, CRISP2, KCNN4, SLC8A2, PI3, LAG3, KCNS1, IZUMO1R, ST8SIA1, DSG3, NPFFR1, ZIC4, TREML2, DOK5, AWAT2, CXCR5, RGMA, TUNAR, PARD6B, RETN, ACTL6B, OPRK1, GABBR2, CCK, CLDN1, LIPG, PPARGC1A, VGLL1, HDC, SFRP1, PDCD1, ACTG2, IGF1R, DNER, CPA4, ESR1, LCN2, STEAP1B, AFF3, IGFALS, CLEC2L, KRT6C, AMTN, AQP5, TDRD12, NCCRP1, MKX, CCDC170, EPGN, SERPINA5, SERPINB5, HPX, TPRG1, SLCO5A1, ERICH5, PNMA3, CDH19, CXCL8, CD70, KRT222, FOXL1, POU2AF1, CXCL6, PCSK1, SLC1A6, CWH43, CLRN1, NLRP8, SPIB, CNGA1, RFLNA, C10orf90, APCDD1L, DACH1, GPR25, ACADSB, TLX1, MGAM, FOSL1, BMP2, C5orf46, SLC2A14, RUNDC3A, CD79B, COMMD3-BMI1, GPR12, SCGB3A2, PNMA6A, SAA2, CBLN2, TTC6, BLACAT1, BCAS1, SLC22A10, COL6A5
Column: Table1.XLSX-diff_exp_genes-Group2vs3
Caption: Click here for additional data file

Genes (110): SLC4A10, FAM135B, C14orf180, CDK5R2, CGA, FGF16, KCNH2, UNC80, SNAP25, GATA4, PPM1E, DCD, VTN, GPR26, MUC2, LRTM2, PXDNL, NTS, SEZ6L, NAT16, NRSN1, SYN1, NRXN1, PRSS1, H2BC3, KCNK3, NSG2, CPB1, ELAVL3, DDC, TRH, CELF4, CLVS2, HRH3, ANK1, CYP2A6, GNG4, ACTL6B, NTSR2, ASCL1, UNC5D, SLC8A2, LEP, LY6D, CSTL1, COL2A1, FGG, UNC13A, ELFN2, APLP1, INSM1, S100A7, CELF3, CHGB, SLIT1, KRT77, NELL1, UGT2B4, SVOP, KCNC1, SLITRK1, CHGA, TMEM178B, CHRNA9, KLK3, PLA2G2A, SMIM32, OGDHL, ANKRD18B, PCSK1, RUNDC3A, MUCL1, CPLX2, KCNJ3, VWC2L, PI15, ARPP21, NDST4, IP6K3, HAS1, KRT1, PHF21B, SEZ6, MYT1, BRINP2, KLK11, AMER3, GRIA1, DES, GJB7, XKR7, ATP1A3, SCRT1, SYP, LORICRIN, CSMD3, TMEM151A, CLCA2, SYT5, CHRNB2, SRRM4, RIMS2, DPYSL5, FCRLB, SCG3, RTBDN, ZDHHC22, PEX5L, TEX19, H4C3
Column: Table1.XLSX-diff_exp_genes-Group1vs3
Caption: Click here for additional data file

Genes (147): EXTL1, RCOR2, CNTN5, SGCG, ZNF695, RD3, TMEM215, CAGE1, ESYT3, KIRREL2, MKRN3, LRP8, CA10, MYEOV, GALNT13, IL17C, CHRNA5, APOBEC3B, SLC6A11, ABAT, PLCH1, TFCP2L1, ZIC5, CD177, LHX2, ATP2B2, PGLYRP2, LDHB, CBX2, MYBL2, PDIA2, FNDC7, MEIG1, SNTN, ADAM29, NDRG1, CDHR4, FAM131C, CDC20B, ANKRD34B, SCGB1D2, PCSK1N, CNNM1, POU3F2, PRAME, DCX, C1orf105, SLC6A17, TAC1, TBX4, ATOH7, CRYBA2, XDH, IFNL1, ARHGAP40, SOWAHA, SCGB2A1, RSPO4, DEGS2, SMC1B, FGB, PTPRZ1, RNF182, STK33, F7, ACSL6, SACK1A, ZNF280B, HTR6, TMEM72, ARL4AP5, TUBB4A, CYP4F8, TRIM72, VGF, MCM10, SCN1A, ULBP2, RGS20, ZBTB8B, CACNA1B, TRIM71, GFY, HMGCS2, KRT20, PDZRN4, TFF3, SLC38A3, FOXI3, ATP12A, ADGRG2, SPINK5, CENPA, PCDH11X, NPY2R, EPHA7, TTLL2, GPR158, LRRN4, PCP4, SCN7A, EN2, OLIG1, TRPV3, TBR1, OGN, SHROOM1, ATP2B3, DLL3, INSL6, SLC9C2, CLIC6, FAM81B, PLET1, KCNQ2, SCN2B, SLC14A2, H2AC12, SEPTIN3, ADGRD2, CBS, IL36G, ANKLE1, POPDC3, GABRA3, POU6F2, NPBWR1, GLRA2, USH1C, CATSPERQ, ELOA2, GSTA2, CYP2C18, OTX1, SLC7A5, C12orf56, L1CAM, COCH, SUSD3, LGALS9B, ADGB, KIF1A, ANKRD45, FSTL5, GDF9, MAP7D2, GABRQ
Column: Table1.XLSX-diff_exp_genes-Only_Group_1_vs_2
Caption: Click here for additional data file

Genes (390): RFX6, CCL17, SERPINB10, FOXB1, STH, SAA4, BCL2L14, GPR55, FPR2, CD3D, FRMPD4, SLITRK6, KRT72, TPPP2, EGFL6, HKDC1, FCER2, GTSF1, LEFTY2, AIM2, BRDT, KRT37, PPBP, CEACAM16, GBP1, SSTR3, C4BPA, AICDA, IGLL1, ATP1A2, NHLH2, IRF4, MAG, BAIAP2L2, TLCD3B, CRIPTO, PTGS2, INSYN2A, VSNL1, RASD2, ESR1, S1PR4, NKAIN1, ARHGEF4, TGM1, MINDY4B, ZFP57, COMMD3-BMI1, OXER1, ATRNL1, ADAMTS15, KCNE4, RETN, IGLL5, IGF1R, TCL1A, UBASH3B, PTPRN2, FOLR3, IL31RA, KRT5, FIMP1, PDZK1IP1, SIM1, LHX8, TMEM71, SLC7A2, CSRP2, SPAAR, HPX, FCRL3, IL4I1, SLC7A4, CA12, SLC5A7, SAA1, TRPA1, VNN1, VPREB3, DOK5, PNOC, TNFRSF13C, SYT13, DCPH1, SLC30A8, MKX, ZAP70, RBM24, CDHR3, LYPD6, RUFY4, CEACAM5, LGI1, NXPH1, FABP5, REPS2, CLDN1, RFLNA, IRX1, SYCP1, CLEC4D, HLA-DOB, ADTRP, LINGO2, NDP, LTB, RGMA, FSCN1, CCL19, TMEM132E, SLC22A10, GZMB, MFGE8, MPPED1, NWD1, GPR87, IGSF1, UGT2B15, CLEC4C, FAM234B, SPSB4, CXCL8, HDC, FOXL1, ZBED2, IDO2, NOVA1, S100A3, SYT8, IL32, CHST6, DNAJC12, ABCC8, SLC9C1, KRT14, RASAL1, MAL, FCRL2, ST8SIA1, CCDC170, LONRF2, FUT3, TRPM6, AKR7A3, KCNH6, CXCL3, SLC4A11, SORCS1, UTS2, S100A1, LIN7A, PYY, RETREG1, TMEM145, BANK1, LAG3, SOD3, XIRP1, EGFR, CNR2, BMAL2, EPS8L3, GRM4, ERICH3, FOXQ1, APCDD1L, CACNA2D2, SPATA46, SLC1A2, HEPHL1, SAA2-SAA4, IFNG, PCOLCE2, PPP1R1B, NR2E3, CDH3, CDHR1, CYP2A7, FCRL5, POTEH, TNFRSF17, PROK2, LTA, CACNG6, CYP2B6, TTC24, PDCD1, HEPACAM2, SLC25A48, FRMPD2, TRIM29, AGR2, KRTDAP, PCDH19, GJB4, CLEC6A, GCNT3, PRTN3, GNLY, CPA2, KIR3DL1, ROBO2, MMP1, ARHGAP36, CXCR5, PAX5, GJB5, ATP4A, TREML2, GPR25, DUOXA1, SLC30A3, RET, TNNI2, GLIPR2, KRT23, CCL13, DMBT1, FCRL1, RP1, KCNN4, MYPN, HOXD11, ICAM5, LRP2, CLEC4E, TMEM200C, CNGA1, CSF2, MS4A1, THSD4, APOBEC3A, CD79B, RGS22, SLC39A6, C5orf46, PCP4L1, CHST2, MAEL, FMO3, ATP13A5, NPM2, UMOD, FCRLA, GBP5, FOSL1, ASB15, KIF19, NBPF6, IGDCC3, ERN2, CLCN4, IL2RA, IL34, SLC34A2, HSD17B2, HS3ST4, KANK4, MLIP, LIPK, MRPS30, AFF3, PLIN5, LIPG, KRT17, WNT7A, UBD, CCL24, PTH2R, NOTUM, PLA2G2D, MGAM, HOXA11, NKG7, TRABD2A, DPF3, CD7, CD79A, IZUMO1R, GUCA1A, AZU1, CD19, TNNT2, NBPF4, VWC2, DIPK1C, GFRA1, STK32B, KLK10, SLC16A6, LOC102724971, CALML5, TCEAL2, MYOG, FUT7, TMEM82, TMEM150C, KRTAP2-3, SLC27A2, ANKRD30B, KCND3, SAA2, VSX2, EPHB1, PLEKHD1, NLRP8, TMEM158, CLRN1, MPZ, PTGFR, BLK, SIRPG, POMC, RIMS4, SLC2A12, SYCE1L, SMCO3, WNT10A, PARD6B, GTSF1L, RUNX3, CNTNAP3, COL6A5, FAM171A1, SERPINA5, TCP11, SPINK4, CD70, STX19, PSMA8, PAX1, TRPV6, BEND4, NIBAN3, B3GNT7, CD1B, PCSK9, DAZL, WFDC13, SCGN, LGALS7B, CFAP61, PRAC2, CD38, HUS1B, ASIC2, PNMA6A, C11orf91, POU2AF1, SIGLEC12, FYB2, CDH7, GSTP1, ADGRF1, TNFRSF13B, KRT86, FCRL4, BCAS1, B3GNT3, SLC16A10, TTC6, GBX2, CTLA4, CXCL11, EPHB6, GRIN2B, ADCY1, GPRIN2, CCK, FAM107A, ACADSB, LAIR2, TMIGD2, OR2I1, EPGN, PRMT8, CR1L, BMP2, FOXC2, NRIP3, CR2, FSIP1, CD1A, GATA3, RAB7B, TBC1D9, GH1, BEX1, FGFBP2, GRPR
Column: Table1.XLSX-diff_exp_genes-Only_Group_2_vs_3
Caption: Click here for additional data file

Paper: PMC9630632 (part 1 of 2)
